Paper: PMC9486098
Source: Rummagene, which extracts columns of genes from supplementary tables. Genes are given as human symbols even where the study used another organism, and not in the table's order.

Column: Table1.DOCX-0-Hugo-Symbol
Caption: Click here for additional data file
Genes (15): GCSH, ATP7B, CDKN2A, PDHB, DLD, LIPT2, DLAT, PDHA1, SLC31A1, LIAS, MTF1, LIPT1, FDX1, GLS, MPC1

Column: fgene-13-942387.nxml--Gene; Table4.DOCX-0-Gene
Caption: generated based on the remaining 19 most significant prognostic DEGs and their risk coefficients (**Table 1**)  Significant prognostic DEGs and their corresponding coefficientsAC012512.1CCT7P2CDH10CLDN6EPOFCN3GNGT1HOXA7ITGAMKIF24MEP1AP4MSCPFN2RN7SL368PRP1-63M2.5SEPT14TEX15TTKYJEFN3
Genes (14): HOXA7, GNGT1, EPO, PFN2, ITGAM, SEPTIN14, TEX15, FCN3, TTK, KIF24, CLDN6, MSC, YJEFN3, CDH10

Column: Table3.DOCX-0-Unnamed_0
Caption: Click here for additional data file
Genes (94): CACNA1B, TM4SF1, FCN3, KIF24, CDH10, CRH, GNGT1, KISS1R, DCAF8L1, FOXG1, TTK, SPINK4, XCL1, SBSPON, B3GALT2, TAFA5, LCN15, ECEL1, YJEFN3, KBTBD11, FOXI2, SEPTIN14, CST8, RGS20, TRIM16, CNFN, MCM7, KIF2C, HS3ST5, TGFB2, G6PD, SLC6A2, NR0B1, P2RY6, BTNL9, GAGE1, ANXA2R, TEX15, CCNB1, LHX5, CD7, PSMC3IP, PDCD1, CLDN6, ASL, GNAO1, PLG, RAB27B, CABYR, GAGE2A, CTXN2, COL11A2, RASL11A, FOXH1, TCF24, PDE6A, FABP5, VSIG1, PKIB, MSC, HOXA7, SLC22A31, NLRP5, NPTX2, NYX, PEG3, MMP3, EYA1, LIPM, IFIT1, GALNT3, CACNG4, PFN2, DIRAS2, GRAPL, SLC2A2, MAGEB10, TMEM154, FAM163B, MYLK2, ZFP42, NBPF4, RNF125, RHEBL1, UAP1L1, NCAPG, BCL2L15, TMTC2, IL20RA, EPO, ITGAM, MDGA1, RIMKLA, DRGX
